Paper: PMC4655822
Gene lists read by software from the paper's tables and supplementary files (Rummagene). Names were converted to human gene symbols, whatever the organism studied; row order is not kept.

Column: v1.xml-Table_1-Transporters
Genes (57): ABCA2 ABCC1 ABCC2 ABCC3 ABCC4 ABCC5 ABCG2 AGER CLDN12 CLDN3 CLDN5 ESAM GJA1 INSR JAM2 JAM3 LEPR LRP1 LRP2 PECAM1 SLC16A2 SLC16A7 SLC1A1 SLC1A2 SLC1A3 SLC1A4 SLC1A5 SLC22A1 SLC22A2 SLC22A3 SLC22A5 SLC22A8 SLC27A1 SLC27A4 SLC28A2 SLC29A1 SLC29A2 SLC29A4 SLC2A13 SLC38A1 SLC38A2 SLC38A3 SLC38A5 SLC44A1 SLC5A1 SLC5A3 SLC5A6 SLC6A6 SLC6A9 SLC7A3 SLC7A5 SLC7A6 SLCO1C1 SLCO2B1 TJP1 TJP2 TJP3

Column: v1.xml-Table_2-Proteins
Genes (8): COL4A1 GFAP KRIT1 LAMA2 MLC1 NOTCH3 SLC2A1 TYROBP

Column: v1.xml-Table_2-Genes
Genes (6): GFAP KRIT1 NOTCH3 OCLN PDGFB TYROBP
